Paper: PMC12701126
Gene lists read by software from the paper's tables and supplementary files (Rummagene). Names were converted to human gene symbols, whatever the organism studied; row order is not kept.

Column: CAM4-14-e71432.nxml-TABLE_5-Biomarker
Genes (41): AFP AGA ALK BRAF CD4 CDH17 CEACAM5 CLDN18 CLDN6 DLL3 EGFR EPCAM FGFR2 FOLH1 GPC3 HR IDH1 KIT KRAS LAG3 MET MLH1 MRC1 MSH2 MSH6 MSLN MUC1 MUC16 NCR3LG1 NRAS NRG1 NTRK1 NTRK2 NTRK3 PGR PMS2 RET ROS1 SIL1 STK11 TFE3

Column: CAM4-14-e71432.nxml-TABLE_6-Gene
Genes (42): AFP AGA ALK BRAF CD4 CDH17 CDKN2A CEACAM5 CLDN6 DLL3 EGFR EPCAM FGFR2 FOLH1 GPC3 HR IDH1 KIT KRAS LAG3 MET MLH1 MRC1 MSH2 MSH6 MSLN MUC1 MUC16 NCR3LG1 NRAS NRG1 NTRK1 NTRK2 NTRK3 PGR PMS2 RET ROS1 SMARCB1 STK11 TFE3 ZHX2
